Paper: PMC12822656
Gene lists read by software from the paper's tables and supplementary files (Rummagene). Names were converted to human gene symbols, whatever the organism studied; row order is not kept.

Column: sciadv.ady0374_sm.pdf-1-Unnamed_4
Genes (13): METTL15 FAIM2 CMKLR2 FTO MAP2K5 STK33 SEC16B PRRC2A ZC3H4 BRINP3 PTK2 TFAP2B GRID1

Column: sciadv.ady0374_sm.pdf-98-Unnamed_2
Genes (11): TLR4 MRPS9 PRKD1 FTO BHLHE41 MFAP3 ADCY9 MAP2K5 ERBB4 CBLN4 FOXO3

Column: sciadv.ady0374_sm.pdf-99-TMEM161B-DT
Genes (9): FAIM2 ZC3H4 BRINP3 METTL15 TFAP2B PRRC2A PTK2 GRID1 STK33
